Paper: PMC8808996
Source: Rummagene, which extracts columns of genes from supplementary tables. Genes are given as human symbols even where the study used another organism, and not in the table's order.

Column: 13073_2022_1012_MOESM4_ESM.csv--DAM_markers_Keren-Shaul_et_al
Caption: AD brain data was downloaded from Mount Sinai/JJ Peters VA Medical Center Brain Bank (https://www.synapse.org/#!Synapse:syn31577**4**)  Additional file 4. DAM markers were derived from Keren-Shaul et al. [65]
Genes (217): ACACA ACTR3B ADSS1 ALDOA ANXA3 ANXA5 APBB2 APLP2 APOC4 APOE AQP6 ARRDC4 ATOX1 ATP1A3 ATP1B3 ATP6V0C ATP6V0D2 AXL B2M BAIAP2L2 BAMBI BHLHE40 CADM1 CAPG CCK CCL3 CCL4 CD300LB CD34 CD5 CD52 CD63 CD68 CD74 CD83 CD9 CH25H CHST2 CLEC7A COLEC12 COPS9 COX4I1 COX6A1 COX6A2 COX8A CPD CREG1 CRLF2 CSF1 CSF2RA CST7 CSTB CTSA CTSB CTSD CTSE CTSL CTSZ CXCL14 CXCL16 CXCR4 DKK2 DNAJB14 DPP7 DPYS ECM1 EEF1A1 EEF1B2 EGLN3 EPHX1 FABP3 FABP5 FAM20C FCER1G FLT1 FTH1 FXYD6 GALK1 GAS2L3 GAS7 GBA1 GLB1 GM2A GNAS GPNMB GPR65 GPR84 GRN GSTM5 GUSB HCAR2 HEXA HIF1A HPSE IFI44 IGF1 IL18BP IL4I1 INF2 ITGAX KCNJ2 KCNMA1 KIAA1217 KIF1A LDHA LGALS3BP LGI2 LILRB4 LOX LPL LRPAP1 MAFF MAMDC2 MIF MPEG1 MYO1E MYO5A NCEH1 NDUFA1 NDUFA6 NEXN NPC2 NRP1 PABPC1 PDCD1 PEBP1 PERP PGAM1 PGK1 PKM PLAUR PLBD2 PLD3 PLEKHH2 PLIN2 PRDX1 PSAT1 PTCHD1 RAMP1 RFTN1 RPL10A RPL11 RPL12 RPL13 RPL13A RPL14 RPL18A RPL22 RPL23 RPL27A RPL3 RPL32 RPL35 RPL35A RPL37 RPL37A RPL38 RPL39 RPL5 RPL6 RPL7 RPLP0 RPLP1 RPLP2 RPS10 RPS12 RPS14 RPS15 RPS15A RPS16 RPS18 RPS19 RPS2 RPS20 RPS21 RPS24 RPS25 RPS26 RPS27A RPS28 RPS3 RPS3A RPS4X RPS5 RPS9 RPSA SCD5 SCPEP1 SDF2L1 SDF4 SERPINE2 SH3PXD2B SLAMF9 SLC11A1 SPP1 SSR4 ST14 SULF2 SYNDIG1L SYNGR1 TCAP TENT5C TIMP2 TLR2 TMED3 TMEM163 TNFSF8 TOX2 TPD52 TPI1 TPT1 TREM2 TSPO TYROBP USP12 VAT1 VPS13C

Column: 13073_2022_1012_MOESM3_ESM.csv--Unnamed_1
Caption: AD brain data was downloaded from Mount Sinai/JJ Peters VA Medical Center Brain Bank (https://www.synapse.org/#!Synapse:syn**3**)  Additional file 3. HAM markers derived from Srinivasan et. al. [64]
Genes (57): A1BG ACD ADAM8 ADAMTS13 APOE ARSA ASTN1 ATOH8 CBX6 CECR2 CHCHD5 CLDN15 DPYD EMP2 FBRSL1 FOXP1 GAS2L1 GLT1D1 GRIA2 GYPC IGSF10 IL15 KCNJ5 LSR MEIS1 MOV10L1 NIN PHETA1 PLXNC1 PSTPIP1 PTPRG PTPRZ1 RFX2 RIMS2 RUNX3 S100A4 SECTM1 SELENBP1 SERPINF1 SLC38A7 SMAD7 SMIM3 STEAP3 TGFBI TLN2 TM9SF1 TNFRSF21 TSHZ3 TTYH3 ULK3 VENTX ZBTB8B ZNF532 ZNF662 ZNF696 ZNF703 ZNF843

Column: 13073_2022_1012_MOESM1_ESM.docx-5-Unnamed_0
Caption: For a DEGAS cell prioritization experiment (https://github.com/tsteelejohnson9**1**)  Additional file 1. Supplementary methods, Supplementary figures (Fig. S1-S9), and Supplementary tables (Table S1-S25)
Genes (44): AEBP1 AGT APOE AQP4 ARHGEF4 B2M CD81 CLU CPE CRYAB CST3 DBI FABP7 FBXO2 FOS GFAP GSN ID2 ID3 ID4 IFITM3 IGFBP5 ITM2B JUNB JUND LGALS1 NPC2 PPIB PRDX1 PRDX6 RHOB RIDA S100B SCG3 SCRG1 SLC38A1 SOX2 SOX9 SPARC STAT3 TMBIM6 TUBB2B UBC VIM

Column: 13073_2022_1012_MOESM1_ESM.docx-6-Unnamed_0
Genes (11): APOE B2M CD74 CXCL16 GM2A RPL10A RPL37 RPL7 RPS14 SPP1 TREM2

Column: 13073_2022_1012_MOESM1_ESM.docx-7-Unnamed_0
Genes (18): ABCA1 ADD3 CCN1 CLDND1 CRYAB EFR3B HSD17B4 HSPA2 LHFPL6 MFAP3L MID1 RASSF8 RORB S100A16 SELENOS TST TTC8 USP24

Column: 13073_2022_1012_MOESM1_ESM.docx-8-Unnamed_0
Genes (13): B2M CD74 CLEC7A CSF2RA CTSB CTSL EEF1A1 GPR65 GRN NPC2 RPL10A TREM2 TYROBP

Column: 13073_2022_1012_MOESM1_ESM.docx-9-Unnamed_0
Genes (13): AEBP1 ARHGEF4 CRYAB FOS GFAP ID3 IFITM3 ITPKB JUNB PLCE1 SLC38A1 SORBS1 UBC

Column: 13073_2022_1012_MOESM1_ESM.docx-11-Unnamed_0
Genes (12): ACD APOE ATOH8 CBX6 CLDN15 DPYD GAS2L1 PTPRG PTPRZ1 RFX2 SELENBP1 TSHZ3

Column: 13073_2022_1012_MOESM1_ESM.docx-13-Unnamed_0
Genes (16): APOE FTH1 MYO1E RPL27A RPL32 RPL37 RPL6 RPL7 RPLP2 RPS16 RPS20 RPS28 RPS4X SPP1 TPT1 TYROBP

Column: 13073_2022_1012_MOESM1_ESM.docx-17-Unnamed_0
Genes (19): AEBP1 AQP4 CLU CRYAB DBI FBXO2 GFAP GLIS3 ID2 ID3 ITPKB JUNB MLC1 PLCE1 PRDX6 S100A6 S100B UBC VIM

Column: 13073_2022_1012_MOESM1_ESM.docx-18-Unnamed_0
Genes (29): APOE CD74 CLEC7A CSF2RA CTSB FTH1 GNAS HIF1A NPC2 PABPC1 RPL11 RPL13 RPL13A RPL23 RPL32 RPL35 RPLP1 RPLP2 RPS14 RPS15 RPS18 RPS19 RPS2 RPS20 RPS24 RPS27A SPP1 TLR2 TREM2
